Paper: PMC12861135
Gene lists read by software from the paper's tables and supplementary files (Rummagene). Names were converted to human gene symbols, whatever the organism studied; row order is not kept.

Column: peerj-14-20595-s006.csv--State
Genes (6): WHRN, MITF, ID1, MMP12, AQP1, NDP

Column: peerj-14-20595-s007.csv--field_site
Genes (6): MITF, ID1, ME1, AQP1, MN1, WHRN
